Paper: PMC9377760
Gene lists read by software from the paper's tables and supplementary files (Rummagene). Names were converted to human gene symbols, whatever the organism studied; row order is not kept.

Column: ccr-21-2241_supplementary_table_1_supp1.xlsx-sup_tab1_genes-Supplementary_Table_1_Detailed_information_about_208_prognosis_associated_angiogenesis_genes
Caption: Click here for additional data file
Genes (208): ACVRL1, ADAM8, ADD1, ADM, ADM2, ADRA2B, AGT, ALOX12, ANGPT2, ANGPTL3, ANGPTL6, ANXA2, ANXA3, APOD, ARHGAP22, ARHGAP24, B4GALT1, BAX, C3, C3AR1, C6, CALCRL, CASP8, CCBE1, CCL11, CCL2, CCR2, CD34, CDH13, CHRNA7, COL15A1, COL18A1, COL4A1, COL4A2, COL4A3, CTSH, CXCL12, CXCR3, CXCR4, CYSLTR1, CYSLTR2, DAB2IP, DDAH1, DLL4, E2F7, E2F8, ECM1, EDN1, EDNRA, EFNB2, EGF, EGFL7, EGLN1, ELK3, EMCN, EPAS1, EPHA1, EPHA2, EPHB3, ERAP1, ERBB2, EREG, ETS1, FASLG, FGF10, FGF2, FGF9, FGFR2, FLT1, FZD5, FZD6, GATA2, GATA4, GATA6, GHRL, GJA5, GPLD1, GPX1, GREM1, GTF2I, HDAC5, HEY1, HIF1A, HIPK1, HOXA3, HOXA5, HOXA7, HOXB3, HPSE, HSPB1, HSPG2, HYAL1, IL18, ISL1, JAG1, JAM3, JMJD6, JUN, KDR, KLF4, KLF5, KLK3, KRIT1, LAMA5, LEF1, LRP5, MAPK7, MCAM, MFGE8, MMP14, MMP19, MMRN2, MYH9, NAA15, NF1, NFATC3, NFATC4, NOTCH1, NOTCH4, NOX1, NOX5, NPPB, NR4A1, NRARP, NRCAM, NRP1, NRP2, NTRK1, NUCLEOLIN, PDCD10, PDCD6, PDCL3, PDE3B, PDGFA, PDGFRB, PF4, PIK3CG, PIK3R6, PLCD1, PLCG1, PLXDC1, PLXND1, POFUT1, PRKCB, PRKX, PROK1, PROK2, PTGIS, PTGS2, PTK2, PTK2B, PTPRB, PTPRM, RAMP2, RAPGEF3, RASIP1, RBM15, RBPJ, RHOB, ROBO1, ROBO4, ROCK2, RORA, RRAS, RTN4, SASH1, SAT1, SCG2, SEMA3E, SEMA4A, SERPINF1, SFRP1, SH2D2A, SHC1, SLC12A6, SLIT2, SOX17, SP100, SPI1, SPINK5, SRF, SRPK2, STAB1, SYK, TBX1, TBX20, TBX4, TBXA2R, TEK, TGFA, TGFBR2, THSD7A, TMEM100, TMPRSS6, TNFAIP2, TNFAIP3, TNFRSF1A, TNFSF12, TSPAN12, TWIST1, UTS2R, VASH1, VAV2, VEGFA, VEGFB, WASF2, WNT5A, ZC3H12A

Column: ccr-21-2241_supplementary_table_4_supp4.xlsx-good_prognosis_gene-Supplementary_Table_4_Detailed_information_about_31_prognosis_associated_angiogenesis_genes
Caption: Click here for additional data file
Genes (31): AIMP1, ANGPT1, ANGPT2, C1GALT1, CCR2, CD34, CDC42, CTSH, E2F8, EGLN1, ENG, ESM1, GATA2, GREM1, HEY1, HSPG2, JAM3, NFATC3, PDCD10, PDGFRB, PRKCB, RASIP1, RNH1, RORA, RTN4, SEMA4A, SLIT2, SPINK5, STK4, SULF1, VEGFA
